Paper: PMC3891869
Source: Rummagene, which extracts columns of genes from supplementary tables. Genes are given as human symbols even where the study used another organism, and not in the table's order.

Column: pone.0085336.s001.docx-0-Primers_for_RT-PCR
Caption: The sequences of primers and probes used in the present study are listed in **Table S1**  Primers for RT-PCR and Alu PCR, Probes and Primers for qRT-PCR are listed. (DOCX)  Click here for additional data file
Genes (7): PAX6 LIN28A POU5F1 BEST1 TYR RLBP1 GAPDH
